Paper: PMC10218684
Gene lists read by software from the paper's tables and supplementary files (Rummagene). Names were converted to human gene symbols, whatever the organism studied; row order is not kept.

Column: ijms-24-08861.nxml--Unnamed_0
Caption: = 0.002 and a significant positive correlation with one RAB27a probe (p = 0.007) (**Table 2**)  Correlations between mRNA expression of MITF and pigmentation genes in 64 UM patients from the Leiden cohort (microarray). Spearman’s correlation. MITF expression (Mean, ± SD) = 10.46 (±0.5). mRNA expression was determined in an Illumina microarray. Significant p values are shown in bold. MC1R = melanocortin 1 receptor; MLANA = Melan-A; PMEL = premelanosome protein; TYR = tyrosinase; TYRP1 = tyrosinase related protein 1; OA1 = ocular albinism type 1MC1RMLANAPMELTYRTYRP1RAB 27a pr1RAB 27a pr3OA1
Genes (6): GPR143, MC1R, MLANA, PMEL, TYR, TYRP1
